Source: Rummagene, which extracts columns of genes from supplementary tables. Genes are given as human symbols even where the study used another organism, and not in the table's order.

Genes (63): ADIPOQ, ADRB3, AGT, ATIC, BMP2, CAMP, CCL2, CCN2, CCR7, CDKN1B, CIITA, CMA1, CRTC2, CSF1, CSH1, CTCF, CTSL, CXCL2, ESRRA, FGF2, FOXI1, GCG, GH1, GJA1, HDAC1, IFNG, IL13, IL4, IL6, IL6R, ING4, INS, IRF1, LEP, LPL, MAPK3, MEF2C, MYOD1, MYOG, NFKB1, NR1H2, NR1H4, NR4A2, PPARD, PPARGC1A, PRKAA2, PTH, RHOA, RUNX1, RUNX2, SCX, SMAD7, SREBF1, SREBF2, STAT1, TGFB1, TGFB2, TNFRSF11B, TWIST1, UCP2, VTN, ZEB1, ZFHX3
Column: pcbi.1002365.s001.xlsx-Sheet1-Seed
Caption: shown in Table 1 below. More information about these regulators can be found in **Table S1**  Consistent regulators of differentially expressed genes. Table contains description of SNEA-derived regulators (name, description, Entrez Gene ID); information whether regulator affects expression of up- or down-regulated genes, number and names of datasets, where regulator was found as a significant one; number of downstream consistently differentially expressed genes (see Table S2); rank in aggregated and reference datasets; information whether regulator was already mentioned in PubMed publications related to DMD.(XLSX)  Click here for additional data file

Genes (426): AAMDC, ABCB4, ACACB, ACADM, ACO2, ACTB, ACTC1, ACTG1, ACTR3, ADA2, ADCY7, ADSL, ADSS1, AHNAK2, AHR, AKTIP, ALDH2, AMPD1, ANKRD23, ANXA3, ANXA5, APOC1, APOE, AQP4, ARPC1B, ARPC5, ART3, ASB8, ASPN, ATP1A2, ATP1B1, ATP2A1, ATP9A, BASP1, BBLN, BCL7A, BGN, BTG3, C1QA, C1R, C3, C6orf136, CA2, CALD1, CAMK2G, CANX, CAP2, CAPN3, CAPN6, CASQ2, CAVIN3, CBX7, CCND2, CCNG1, CD14, CD302, CDC42SE1, CDH11, CDKN1A, CEBPB, CEP85, CFH, CFL1, CHAF1B, CHCHD10, CHRNA1, CKAP4, CLIC1, CLIC4, CLIP4, CLTCL1, CMTM6, CMYA5, CNN3, COL14A1, COL16A1, COL1A2, COL3A1, COL5A1, COL5A2, COL6A1, COL6A2, COL6A3, COLEC12, COQ8A, COTL1, COX6A2, CPVL, CRIP1, CSF1R, CTDSPL, CTSK, CTSS, CXCL12, CXCR4, CYC1, CYFIP1, DAB2, DBN1, DCAF6, DCLK1, DCUN1D2, DCXR, DDAH2, DHCR24, DHRS7C, DMXL2, DTNA, DUSP26, EEF1A1, EGLN1, EIF1, EIF4A1, EIF4A2, EMP3, ENO3, ENSA, EPB41L3, EPM2A, ERBB3, ERBB4, EVI2B, EZR, F13A1, FABP7, FAF1, FAM50B, FAP, FAT1, FBN1, FBP2, FGL2, FHL3, FHOD1, FKBP5, FLII, FN1, FNDC5, FTL, FXYD5, FYN, GADD45A, GAMT, GKAP1, GLUL, GOT1, GPD1, GPNMB, GPR137B, GRN, GYG1, H1-2, HCLS1, HIF1A, HLA-DPA1, HLA-DPB1, HLA-DQB1, HLA-DRA, HLA-DRB1, HMGN1, HNMT, HOXA10, HPN, HSF2, HSPA9, HTRA1, IDE, IFFO1, IFI16, IFI30, IGFBP4, IGFBP7, IL10RA, IL17B, IL1R1, IMPA2, IPO7, JAM2, JAM3, JPT1, KARS1, KCNS3, KCTD12, KPNA3, LAMA4, LAPTM5, LASP1, LGALS3, LGMN, LMO1, LMOD1, LOXL1, LRRC2, LRRC20, LSP1, LST1, LTAP1, LUM, LY96, LYZ, MAGED2, MAN2A2, MARCKS, MCUB, MDH2, MEST, MGP, MID1IP1, MITF, MKNK2, MN1, MRC2, MRPL14, MRPL27, MRPL48, MRPS15, MS4A6A, MT1X, MTARC2, MVP, MXRA5, MXRA7, MYBPC2, MYBPH, MYH14, MYH3, MYH8, MYL4, MYL5, MYLK2, MYOF, NCAM1, NCF4, NDN, NDUFB10, NDUFB11, NDUFB4, NDUFS3, NDUFS7, NDUFV3, NID2, NPC2, NRAP, NXPE3, OGFOD1, OGN, OLFML2A, OLFML2B, OLFML3, OPTN, OSBPL11, OSER1, P4HA2, PABPC1, PARP4, PARVB, PBX1, PCLAF, PCOLCE, PDE4D, PDGFRA, PDK2, PDLIM4, PEBP4, PENK, PFKFB1, PFKM, PGAM1, PGAM2, PGM1, PHKA1, PHKB, PHKG1, PHTF2, PHYH, PIP4K2A, PLA2G2A, PLAGL1, PLAU, PLCL1, PLN, PLPPR4, PLXDC1, PNPLA4, POLDIP2, POLR2I, POSTN, PPDPFL, PPIA, PPIB, PPM1F, PPP1R16A, PPP1R1A, PPP1R3A, PPP1R3C, PPP3CB, PPP6C, PPT1, PRKCQ, PRMT2, PRUNE2, PTCD3, PTPN3, PTTG1IP, PXDN, PYCARD, PYGM, RAB31, RAD23A, RAP2B, RHOBTB1, RNASE6, RNF123, RORC, RPA1, RPL3, RPL3L, RPP14, RPP25L, RUNX1, S100A10, S100A11, S100A13, S100A4, S100A6, SAMD4A, SAMM50, SAR1B, SAT1, SATB1, SCN1B, SDCBP, SEC24D, SELENOP, SEPTIN8, SERPING1, SESN1, SFRP4, SFXN3, SGCA, SGSH, SH3BGR, SH3BGRL, SH3BGRL3, SHC1, SIVA1, SLC19A2, SLC25A12, SLC25A4, SLC47A1, SLC7A2, SLC7A7, SLCO2B1, SNTA1, SNX7, SOS2, SPARC, SRGAP2, SRPX, ST13, STIMATE, STUB1, SUCLG2, SULF1, SYNE3, SYPL1, TBC1D4, TCEA3, TCEAL9, TENT5A, TFPI, TGFBI, TGFBR2, THY1, TIMP1, TIMP2, TMED3, TMEM158, TMEM50A, TMEM52, TMOD4, TMSB10, TNC, TNFAIP8, TNNT2, TP53I3, TPP1, TPPP3, TPSB2, TRIM63, TRIP10, TSPAN13, TSPAN8, TSPO, TUBA1A, TUBA1B, TUBA1C, TUBB2A, TUBB3, TUBB6, TXNDC5, TYROBP, UBE2D1, UBE2G1, UCP3, UGCG, UPK3A, USP13, USP25, VAMP8, VCAM1, VCAN, VDAC1, VEGFD, VEZF1, VIM, VPS13A, VWA8, WBP4, WDR47, WLS, WWTR1, XRCC4, ZBTB16, ZEB2, ZNF672
Column: pcbi.1002365.s002.xlsx-Sheet1-Name
Caption: between 431 consistently up/down regulated genes and DMD-related processes and conditions are depicted in **Table S2**  Consistently differentially expressed genes. Table contains a list and description of consistently differentially expressed genes from aggregated dataset (description, Entrez Gene ID), their rank and log ratio, number of consistent regulators (see Table S1), regulating gene expression, association with DMD-related processes and conditions (from Ariadne DiseaseFX and ResNet7, Gene Ontology, Muscle Biology Gene Ontology).(XLSX)  Click here for additional data file

Paper: PMC3271016
